Paper: PMC10727554
Source: Rummagene, which extracts columns of genes from supplementary tables. Genes are given as human symbols even where the study used another organism, and not in the table's order.

Column: medi-102-e36548.nxml--Unnamed_0
Caption: the hub genes were screened out through univariate and multivariate cox regression analysis (Table **1**)  Univariate and multivariate Cox regression analysis of 6 genesHR (95% CI)FPR1CD163CD14ITGAMABCA1A2M
Genes (6): ABCA1, A2M, CD163, ITGAM, CD14, FPR1
